Paper: PMC3853073
Source: Rummagene, which extracts columns of genes from supplementary tables. Genes are given as human symbols even where the study used another organism, and not in the table's order.

Column: 1471-2105-14-S16-S6.nxml--Mapped_Gene_s
Caption: In Table **1**  10 top ranked genesTOMM40/APOE/APOC1*PICALM*PVRL2*NTNG2NTMSLC12A1MEF2DCD109UNC5BDPYD
Genes (7): MEF2D, NTM, CD109, UNC5B, SLC12A1, NTNG2, DPYD
